Paper: PMC7813892
Source: Rummagene, which extracts columns of genes from supplementary tables. Genes are given as human symbols even where the study used another organism, and not in the table's order.

Column: fbioe-08-572356.nxml--Variables
Caption: COL10A1 > COL2A 1 > IHH > ALPL > ID1 > MMP13 > ACAN (**Table2**)  Principal component analysis (PCA) correlation matrix for Non-RespondersPTHrPACANCOL1A2COL2A1COL10A1SOX9IHHMMP13ALPL1D1
Genes (8): ACAN ALPL COL10A1 COL1A2 COL2A1 IHH MMP13 SOX9

Column: Table_5.DOCX-0-Gene
Caption: COL1A2, COL2A1, COL10A1, SOX9, MMP13, ID1, IHH, HMBS, B2M, and YWHAZ are shown in **Supplementary Table S3**  Click here for additional data file
Genes (12): ACAN ALPL B2M COL10A1 COL1A2 COL2A1 HMBS ID1 IHH MMP13 SOX9 YWHAZ
